Paper: PMC5499968
Source: Rummagene, which extracts columns of genes from supplementary tables. Genes are given as human symbols even where the study used another organism, and not in the table's order.

Column: igj-27-1206-s003.xlsx-endometrium_cancer_hot_drivers-UCEC_top30_genes-TCGA
Caption: SUPPLEMENTARY MATERIAL
Genes (32): AKAP9, ARHGAP35, ARID1A, ARID5B, ASPM, ATM, CHD4, CSMD3, CTCF, CTNNB1, DMD, DNAH5, DNAH7, DST, FAT1, FAT4, FBXW7, KMT2B, KMT2D, KRAS, MUC16, NEB, PIK3CA, PIK3R1, PTEN, RYR2, TP53, TTN, UBR4, USH2A, ZFHX3, ZFHX4

Column: igj-27-1206-s003.xlsx-endometrium_cancer_hot_drivers-tumor_portal-_UCEC
Caption: SUPPLEMENTARY MATERIAL
Genes (26): AKT1, ARHGAP35, ARID1A, ARID5B, BCOR, CCDC6, CCND1, CTCF, CTNNB1, CUX1, ERBB3, FAT1, FBXW7, FGFR2, ING1, KRAS, NRAS, PIK3CA, PIK3R1, PPP2R1A, PTEN, SPOP, TP53, ZFHX3, ZNF471, ZNF620

Column: igj-27-1206-s003.xlsx-endometrium_cancer_hot_drivers-merged
Caption: SUPPLEMENTARY MATERIAL
Genes (45): AKAP9, AKT1, ARHGAP35, ARID1A, ARID5B, ASPM, ATM, BCOR, CCDC6, CCND1, CHD4, CSMD3, CTCF, CTNNB1, CUX1, DMD, DNAH5, DNAH7, DST, ERBB3, FAT1, FAT4, FBXW7, FGFR2, ING1, KMT2B, KMT2D, KRAS, MUC16, NEB, NRAS, PIK3CA, PIK3R1, PPP2R1A, PTEN, RYR2, SPOP, TP53, TTN, UBR4, USH2A, ZFHX3, ZFHX4, ZNF471, ZNF620

Column: igj-27-1206-s003.xlsx-endometrium_cancer_hot_drivers-metastasis-specific
Caption: SUPPLEMENTARY MATERIAL
Genes (5): AKAP9, ARID1A, ATM, KMT2B, RYR2

Column: igj-27-1206-s003.xlsx-predicted_drivers-Unnamed_8
Caption: SUPPLEMENTARY MATERIAL
Genes (90): AIM2, AKAP9, ARFGEF3, ARID1A, ATM, B3GLCT, BEST3, BMAL1, BNC1, C19orf18, CAPN12, CCPG1, CDH10, CLSTN3, CYP4F22, DCST1, DMXL1, EDNRA, FETUB, GIGYF1, GPRASP3, GRB14, GTF2I, HDHD2, HIC1, HMX3, HNRNPU, JAK1, KCNC1, KCNE4, KMT2B, KRT75, MAPRE3, MB21D2, MIDEAS, MTX1, MUC16, NCAPD3, NCOA6, NF1, NPR1, NR4A2, NRIP1, OSBPL3, PDZD8, PIK3CA, PLXNB3, PREX2, PRR12, PTEN, PTPDC1, PTPN14, PVRIG, RAB40B, RASGRF1, RNF208, ROBO3, RPL22, RYR2, SAFB2, SLC16A12, SLC16A3, SLITRK1, SLPI, SOS1, SOX13, SPATA6L, SPEF2, SPTAN1, SSB, SYCP1, SYNJ2, TBC1D8B, TMTC1, TRPC7, TSC2, TSHR, TSLIG3A, UBR4, UST, VPS13B, WDR17, WRAP53, XYLT2, ZC3H18, ZFHX4, ZFX, ZNF527, ZNF687, ZNF98

Column: igj-27-1206-s003.xlsx-Sheet1-Gene
Caption: SUPPLEMENTARY MATERIAL
Genes (8): ARID1A, ATM, CDH10, KCNE4, NF1, PIK3CA, PTEN, SLPI

Column: igj-27-1206-s002.xlsx-Sheet1-Gene_related_to_GO_term_homophilic_cell_adhesion_via_plasma_membrane_adhesion_molecules
Caption: SUPPLEMENTARY MATERIAL
Genes (19): CADM2, CDH10, CELSR2, CLSTN3, DCHS1, DSG4, PCDH10, PCDHA6, PCDHAC2, PCDHB12, PCDHB13, PCDHB6, PCDHGA4, PCDHGB4, PCDHGB7, PIK3CB, PLXNB3, SDK2, TRO
